Paper: PMC12071378
Source: Rummagene, which extracts columns of genes from supplementary tables. Genes are given as human symbols even where the study used another organism, and not in the table's order.

Column: ijms-26-04202.nxml-Table_2-Gene_ID
Genes (21): NOS2 LDHA NOS3 PGK1 FLT1 VEGFA NPPA EGF EPO SERPINE1 BCL2 F3 ITGB2 ENO1 ANGPT1 TFRC HMOX1 EDN1 PDK1 ALDOA SLC2A1
